Paper: PMC6909784
Gene lists read by software from the paper's tables and supplementary files (Rummagene). Names were converted to human gene symbols, whatever the organism studied; row order is not kept.

Column: etm-19-01-0280.nxml--Unnamed_3
Caption: + (−0.21× cg19868631). The mapped genes of the methylation sites are also provided in **Table III**  Methylation loci significantly associated with survivalCCDC181TMEM201C1orf43ANKRD31TBCDSWAP70CDO1AF131216.1USP48HPCAL1GPR88SYNE1VSTM2A
Genes (7): DUSP26, INSM1, HDAC4, WDPCP, BRD9, ARHGAP6, TMEM240

Column: etm-19-01-0280.nxml--Gene
Genes (12): SYNE1, LTAP1, SWAP70, CDO1, ANKRD31, CCDC181, TBCD, TMEM201, HPCAL1, USP48, GPR88, VSTM2A
